Paper: PMC11207966
Gene lists read by software from the paper's tables and supplementary files (Rummagene). Names were converted to human gene symbols, whatever the organism studied; row order is not kept.

Column: pharmaceutics-16-00834.nxml-Table_2-Gene
Genes (32): PRKCQ BPGM GTF2H3 AUTS2 EXOC6B DDX55 PLEKHA7 NIPBL DNAH7 MUC2 RPL10L H4C12 LEPROTL1 EGFLAM CEP43 MOB3B IL12RB2 STK17B SSC5D ESRRG TRIM69 IGSF10 EIF2B1 CYP4F3 PRKG1 ABAT NWD1 AK5 YAP1 CBX1 TCTN2 ZZZ3
